Paper: PMC11181590
Source: Rummagene, which extracts columns of genes from supplementary tables. Genes are given as human symbols even where the study used another organism, and not in the table's order.

Column: 12884_2024_Article_6623.nxml-Table_2-type
Genes (17): ABL1 AP3B1 CACNA2D4 ESR1 ESR2 ESRRG GUCY1A2 LAMA2 NDUFB6 NRG1 PLCB1 PRKG1 RB1CC1 SLC39A8 TBK1 TZMP1 VAV3

Column: 12884_2024_6623_MOESM4_ESM.docx-0-GeneSymbol
Genes (21): ANKS1A BBS9 CSMD1 EPM2A EVL FAM13A FANCL FSTL5 LAMA2 LRP1B MAGI3 NRG1 PLD5 PRH1 PTBP2 PTPRT RNF180 SCLT1 ST8SIA5 TBCA VSTM4
